Paper: PMC9842746
Gene lists read by software from the paper's tables and supplementary files (Rummagene). Names were converted to human gene symbols, whatever the organism studied; row order is not kept.

Column: 41598_2022_Article_26973.nxml--Gene_name
Caption: nonzero effects, but the credible intervals on this estimate were very high (95% CI 2.**3**)  Correlation of top candidate genes (allele frequencies) identified in FASTmrMLM and the bslmm model with Longitude, Latitude, hydrogen stable isotope, and the top ranked environmental variables identified in the gradient forest analyses (BIO01, BIO13, BIO15, NDVIstd)PDGF-BLOC102037327LOC102037655GLI2CNOT9CSPG4ARHGAP26
Genes (5): ARHGAP26, CNOT9, CSPG4, GLI2, HEPACAM2
